Paper: PMC8802628
Gene lists read by software from the paper's tables and supplementary files (Rummagene). Names were converted to human gene symbols, whatever the organism studied; row order is not kept.

Column: NIHMS1770610-supplement-Data_S1.xlsx-NETosis_PAL_Pulldown_Ratios-Gene_name
Caption: the probes. Target proteins were affinity purified and identified by mass spectrometry (Figure 2A; **Data S1**)
Genes (1385): AARS1 ABCE1 ABHD10 ABR ACAA1 ACAA2 ACAD9 ACADM ACADS ACADVL ACAP2 ACLY ACO1 ACO2 ACOX1 ACSL1 ACSL3 ACSL4 ACSS2 ACTA2 ACTB ACTN1 ACTN4 ACTR1A ACTR1B ACTR2 ACTR3 ACTR3B ADA ADD1 ADD3 ADH5 ADK ADPGK ADSL ADSS2 AHCY AHCYL1 AHNAK AIF1 AIFM1 AIMP2 AK2 AKR1A1 AKR1B1 AKR7A2 AKT1 ALAD ALB ALDH16A1 ALDH1A1 ALDH1A2 ALDH1B1 ALDH2 ALDH3A2 ALDH6A1 ALDH9A1 ALDOA ALDOC ALOX12 ALOX5 AMPD3 AMPH ANKK1 ANKRD13A ANKRD44 ANP32A ANP32B ANP32E ANPEP ANXA1 ANXA11 ANXA2 ANXA3 ANXA4 ANXA5 ANXA6 ANXA7 AP1B1 AP1G1 AP1M1 AP1S2 AP2A1 AP2B1 AP2M1 AP2S1 AP3B1 AP3D1 AP3S1 APAF1 APBB1IP APEH APEX1 API5 APIP APOA1 APOBR APOL1 APOL2 APOL3 APPL1 APRT ARAP1 ARCN1 ARF1 ARF4 ARF6 ARFGEF1 ARFIP1 ARG1 ARHGAP1 ARHGAP17 ARHGAP25 ARHGAP4 ARHGAP45 ARHGDIA ARHGDIB ARHGEF1 ARHGEF2 ARL1 ARL2 ARL6IP1 ARL6IP5 ARL8A ARPC1B ARPC2 ARPC3 ARPC4 ARPC5 ARRB2 ASAH1 ATE1 ATG3 ATG7 ATIC ATL3 ATP2A3 ATP2B1 ATP2B4 ATP5F1A ATP5F1B ATP5F1C ATP5PO ATP6V1A ATP6V1B1 ATP6V1B2 ATP6V1C1 ATP6V1E1 ATP6V1H AZGP1 BABAM1 BAG5 BAG6 BAX BCAP31 BCAT2 BCL2L13 BID BIN2 BLMH BLVRA BLVRB BNIP1 BPI BROX BTK BUB3 BZW1 BZW2 CA2 CAB39 CACYBP CAD CALML3 CALR CAMK1 CAMK2G CAMP CAND1 CANX CAP1 CAPG CAPN1 CAPN2 CAPNS1 CAPZA1 CAPZA2 CAPZB CARD16 CARM1 CASP1 CASP8 CAT CBR1 CBX3 CCDC22 CCDC47 CCDC6 CCT2 CCT3 CCT4 CCT5 CCT6A CCT6B CCT7 CCT8 CD101 CD14 CD247 CD36 CD44 CD9 CD93 CDA CDC37 CDC42 CDS2 CELF2 CES1 CFL1 CKAP4 CLC CLCC1 CLIC1 CLIC4 CLPP CLPTM1 CLTC CLU CNDP2 CNN2 CNOT1 CNP COLGALT1 COMT COPA COPB1 COPB2 COPE COPG1 COPG2 COPS2 COPS3 COPS4 COPS5 COPZ1 CORO1A CORO1B CORO1C CORO7 COTL1 CPNE1 CPNE2 CPNE3 CPOX CPPED1 CPVL CRLF3 CRMP1 CRYL1 CS CSE1L CSK CSRP1 CSTA CSTB CTAGE1 CTBP1 CTSA CTSB CTSC CTSD CTSG CTSS CTSZ CUL2 CUL3 CUL4A CXorf38 CYB5R3 CYBA CYBB CYCS CYFIP1 CYRIA CYRIB CYTH1 DARS1 DBI DBNL DCK DCPS DCTN1 DCTN2 DCTN3 DCUN1D1 DCXR DDB1 DDX1 DDX17 DDX19A DDX39A DDX39B DDX3X DDX5 DDX6 DECR1 DEF6 DEFA1 DEK DENND10 DENND3 DERA DES DHRS4 DHRS7 DHX15 DHX9 DIAPH1 DLD DNAJA1 DNAJA2 DNAJC1 DNAJC13 DNAJC3 DNAJC8 DNM1 DNM1L DNM2 DNPH1 DOCK10 DOCK11 DOCK2 DOCK5 DOCK7 DOCK8 DOK3 DPP3 DPP9 DPYD DPYSL2 DSTN DUSP22 DYNC1H1 DYSF ECH1 ECHDC1 ECHS1 EDC4 EEA1 EEF1A1 EEF1D EEF1G EEF2 EFHD2 EFTUD2 EHD1 EHD3 EIF2A EIF2B1 EIF2S1 EIF2S3 EIF2S3B EIF3A EIF3B EIF3C EIF3D EIF3E EIF3F EIF3H EIF3K EIF3L EIF3M EIF4A1 EIF4A2 EIF4A3 EIF4E EIF4G1 EIF4G2 EIF5 EIF5A ELANE ELMO1 ELMO2 EMD EML2 EML4 ENDOD1 ENO1 ENO3 EPRS1 EPX ERAP1 ERO1A ERP29 ERP44 ESD ESYT1 ESYT2 ETF1 ETFA ETFB ETHE1 EWSR1 EXOC5 EZR F13A1 FABP5 FAM114A2 FAM120A FAM177A1 FARSB FASN FBP1 FBXO7 FCAR FCER1G FCGRT FDPS FEN1 FER FERMT3 FES FGA FGB FGD3 FGG FGR FH FHOD1 FIS1 FKBP15 FKBP5 FKBP8 FLAD1 FLII FLNA FLOT1 FLOT2 FLT3 FNBP1 FNTA FUBP1 FYN G6PD GABPA GAK GALK1 GALNT2 GANAB GAPDH GAPDHS GAPVD1 GART GATD3 GBE1 GBP1 GCA GDI1 GDI2 GET3 GFAP GGCT GGH GIMAP4 GIMAP7 GIMAP8 GIT2 GLB1 GLG1 GLIPR2 GLO1 GLOD4 GLRX GLTP GLUD1 GM2A GMFB GMFG GMIP GMPR2 GNA12 GNAI1 GNAI2 GNAI3 GNAQ GNB1 GNG5 GNPDA1 GOLGA3 GOLPH3 GOT1 GOT2 GP1BA GP1BB GPD1L GPI GPS1 GPX1 GPX4 GRB2 GRK2 GSDMD GSN GSR GSTK1 GSTM1 GSTO1 GSTP1 GUSB GYG1 GYS1 H1-2 H1-5 H2AC1 H2BC1 H2BC3 H3-4 H4C1 HACD3 HADH HADHA HADHB HARS1 HAT1 HBA1 HBB HCK HDAC1 HDGF HEATR3 HEBP1 HEXA HEXB HIBCH HINT1 HK1 HK2 HK3 HKDC1 HLA-A HLA-B HLA-C HLA-DRB1 HMBS HMGB1 HMGCL HMOX1 HMOX2 HNMT HNRNPA0 HNRNPA1 HNRNPA1L2 HNRNPA2B1 HNRNPAB HNRNPC HNRNPCL1 HNRNPD HNRNPDL HNRNPF HNRNPH1 HNRNPH2 HNRNPH3 HNRNPK HNRNPL HNRNPM HNRNPR HNRNPU HNRNPUL1 HNRNPUL2 HP1BP3 HPCA HPCAL1 HPRT1 HRNR HSD17B10 HSD17B4 HSP90AA1 HSP90AB1 HSP90B1 HSPA2 HSPA4 HSPA5 HSPA8 HSPA9 HSPB1 HSPD1 HSPH1 HTRA2 HTT HUWE1 HYOU1 IARS1 IARS2 ICAM3 IDE IDH1 IDH2 IDH3A IDH3B IFI16 IFI30 IFIT3 IGF2R IKBKB ILF2 ILF3 ILK IMMT IMPA1 IMPA2 IMPDH1 IMPDH2 INF2 INPP5D IPO5 IPO7 IPO9 IQGAP1 IQGAP2 ISOC1 IST1 ITGA2B ITGAL ITGAM ITGB1 ITGB2 ITGB3 ITPA ITPR2 IVD KARS1 KCNAB1 KCNAB2 KCTD12 KHDRBS1 KHSRP KIF5A KIF5B KLC1 KPNA1 KPNA4 KPNB1 KRT1 KRT10 KRT2 KRT5 KRT6A KRT9 KTN1 KYNU LAMP1 LAMP2 LAMTOR1 LANCL1 LARS1 LASP1 LBR LCN2 LCP1 LDHA LDHAL6A LDHB LEMD2 LEMD3 LETM1 LGALS1 LGALS3 LGALSL LIMS1 LMAN2 LMNB1 LNPEP LPCAT2 LPXN LRBA LRCH4 LRP1 LRPPRC LRRC25 LRRC59 LRRK2 LTA4H LTB4R LTF LYN LYPLA1 LYPLA2 LYST LYZ MACF1 MACROH2A1 MAP1S MAP2K1 MAP2K2 MAP2K3 MAP4K4 MAPK1 MAPK14 MAPKAPK2 MAPRE1 MAPRE2 MARK1 MAT2A MAT2B MCM5 MCM6 MCTS1 MDH1 MDH2 ME2 METAP1 MICAL1 MIF MLEC MLKL MMP8 MMP9 MMRN1 MNDA MOB1A MPEG1 MPO MSN MTAP MTCH1 MTDH MTHFD1 MTPN MTREX MVP MYDGF MYH10 MYH11 MYH9 MYL12A MYL6 MYL6B MYLK2 MYO18A MYO1E MYO1F MYO1G NAA15 NAAA NADK NADSYN1 NAGA NAGK NAGLU NAIP NAMPT NANS NAP1L1 NAP1L4 NAPA NAPRT NARS1 NAXE NBEAL2 NCBP1 NCF2 NCF4 NCKAP1L NCSTN NEDD8 NEK9 NENF NFKB1 NHERF1 NIBAN1 NIBAN2 NIT1 NIT2 NLRC4 NME1 NMT1 NNT NONO NPEPPS NPM1 NQO2 NR3C1 NRDC NSF NSUN2 NT5DC1 NUCB1 NUCB2 NUCLEOLIN NUMA1 NUTF2 OAS2 OGA OGDH OLA1 OPA1 OSBPL2 OSBPL8 OSBPL9 OSTF1 OTUB1 OXSR1 P4HB PA2G4 PABPC1 PACSIN2 PADI2 PAFAH1B1 PAFAH1B2 PAICS PANK4 PAPOLA PARK7 PARP10 PARVB PARVG PAXX PCBP1 PCBP2 PCCA PCCB PCK2 PCMT1 PCNA PCTP PCYT1A PDCD4 PDCD6IP PDE3A PDE5A PDHB PDIA3 PDIA4 PDIA6 PDLIM7 PDS5A PDS5B PDXDC1 PDXK PEBP1 PECAM1 PEF1 PEPD PFAS PFDN2 PFDN5 PFKL PFKP PFN1 PGAM1 PGD PGGT1B PGK1 PGLS PGM1 PGM2 PGP PHGDH PHPT1 PICALM PIK3AP1 PIK3CD PIK3R4 PIP4K2A PITPNA PITPNB PITPNC1 PKM PKN1 PLBD1 PLBD2 PLCG2 PLD3 PLEC PLEK PLIN3 PLS1 PLXNC1 PMPCA PMPCB PNP PNPLA6 POR PPA1 PPA2 PPBP PPIA PPIAL4A PPIB PPIF PPIL3 PPM1A PPM1B PPM1F PPP1CA PPP2CA PPP2R1A PPP2R5A PPP2R5E PPP3CA PPP3R1 PPP5C PPP6C PPP6R1 PPP6R3 PPT1 PRCP PRDX1 PRDX2 PRDX3 PRDX4 PRDX5 PRDX6 PREP PREX1 PRG2 PRKACA PRKAG1 PRKAR1A PRKAR2A PRKCA PRKCB PRKCD PRKDC PRMT1 PRPF19 PRPF8 PRPH PRPS1 PRPS2 PRPSAP1 PRTN3 PSAP PSEN1 PSMA1 PSMA2 PSMA3 PSMA4 PSMA5 PSMA6 PSMA7 PSMA8 PSMB1 PSMB10 PSMB2 PSMB3 PSMB6 PSMB8 PSMB9 PSMC2 PSMC5 PSMC6 PSMD1 PSMD11 PSMD12 PSMD13 PSMD2 PSMD3 PSMD5 PSMD6 PSMD8 PSME1 PSME2 PSME3 PSPC1 PSTPIP2 PTBP1 PTBP2 PTDSS1 PTGES2 PTGES3 PTK2B PTP4A1 PTPA PTPN1 PTPN11 PTPN12 PTPN6 PTPRC PTPRE PTPRJ PTRHD1 PTX3 PUF60 PUS1 PXN PYCARD PYGB PYGL QDPR QKI RAB10 RAB11A RAB11B RAB13 RAB14 RAB15 RAB18 RAB1A RAB1B RAB21 RAB24 RAB27A RAB27B RAB2A RAB31 RAB32 RAB35 RAB37 RAB3B RAB3D RAB3GAP1 RAB43 RAB5A RAB5B RAB5C RAB7A RAB8A RAB8B RABGAP1 RABGGTA RABL6 RAC1 RAC2 RAD23B RALA RALY RAN RANBP1 RANBP2 RANGAP1 RAP1A RAP1B RAPGEF1 RARS1 RASAL3 RASGRP2 RBBP4 RBBP7 RBP7 RCC2 RECQL REEP5 REL RFTN1 RHOA RHOG RIGI RNASE2 RNASET2 RNF213 RNH1 RNPEP RO60 ROCK1 ROCK2 RP2 RPA1 RPL12 RPL13 RPL17 RPL23 RPL27A RPL3 RPL4 RPL5 RPL7 RPL7A RPLP0 RPS11 RPS12 RPS13 RPS14 RPS15A RPS16 RPS19 RPS2 RPS25 RPS27L RPS3 RPS3A RPS4X RPS5 RPS6 RPS6KA1 RPS6KA2 RPS6KA3 RPS7 RPS8 RPS9 RPSA RRAGA RRAGC RRBP1 RSU1 RTCB RTN1 RTN3 RTN4 RTRAF RUFY1 RUVBL1 RUVBL2 S100A11 S100A12 S100A4 S100A6 S100A8 S100A9 S100P SAAL1 SAMHD1 SAR1A SAR1B SART3 SCAMP2 SCFD1 SCP2 SCPEP1 SDE2 SDHA SEC13 SEC22B SEC23A SEC23B SEC23IP SEC24D SEC31A SEC61B SEL1L SELP SEPHS1 SERPINA1 SERPINB1 SERPINB10 SERPINB2 SERPINB6 SERPINB8 SERPINB9 SETSIP SF3A3 SF3B1 SF3B3 SFPQ SFT2D2 SH3BGRL3 SH3BP1 SH3GLB1 SH3GLB2 SHMT2 SHTN1 SIRT2 SKAP2 SKP1 SLC38A10 SLC3A2 SLC7A5 SLC9A9 SLCO4C1 SLK SLMAP SMARCA5 SMC1A SMC3 SNAP23 SND1 SNRNP200 SNRPD2 SNRPD3 SNX1 SNX12 SNX2 SNX27 SNX5 SNX6 SOD2 SORD SORL1 SORT1 SPNS3 SPTAN1 SPTBN1 SRI SRP54 SRP72 SRP9 SRSF3 SSB SSRP1 ST13 STAG1 STAG2 STAT1 STAT2 STAT3 STAT5A STAT6 STIM1 STIP1 STK10 STK3 STK38 STK4 STMN1 STOM STRAP STX11 STX5 STX7 STXBP2 SUCLA2 SULT1A1 SULT1A3 SUMO2 SUN2 SWAP70 SYK SYMPK SYNCRIP SYNE1 SYNE3 TAGLN2 TALDO1 TAOK3 TARDBP TARS1 TBC1D10B TBC1D15 TBC1D2 TBC1D2B TBC1D9B TBCA TBCB TBK1 TBL1XR1 TCP1 THBS1 THEMIS2 THOC2 THOP1 THUMPD1 TIMM10 TIMM44 TIPE2 TK2 TKT TLE1 TLN1 TLR2 TMEM11 TMEM40 TMPO TMX1 TMX3 TNFAIP2 TNPO1 TNPO3 TOLLIP TOM1 TOMM70 TOP2B TOR1AIP1 TOR4A TPD52L2 TPI1 TPM1 TPM2 TPM3 TPM4 TPP1 TPP2 TPT1 TRAF3IP3 TRAP1 TRAPPC2L TREX1 TRIM21 TRIM25 TRIM28 TSN TTC38 TTC39C TUBA1A TUBA1B TUBA4A TUBA4B TUBA8 TUBB TUBB1 TUBB2A TUBB4A TUBB4B TUBB6 TUFM TWF2 TXN TXNL1 TXNRD1 TYMP U2AF1 U2AF2 UBA1 UBA2 UBA52 UBA6 UBA7 UBASH3B UBE2D1 UBE2D2 UBE2I UBE2M UBE2N UBE2V1 UBE4A UBQLN1 UBR4 UCHL3 UFC1 UFM1 UGGT1 UGP2 UNC119 UNC119B UNC13D UPF1 USO1 USP14 USP3 USP4 USP47 USP5 USP7 USP9X UTRN VAC14 VAMP7 VAMP8 VARS1 VASP VAT1 VAV1 VAV3 VBP1 VCL VCP VCPIP1 VIM VNN2 VPS13C VPS18 VPS26A VPS29 VPS35 VPS35L VPS39 VRK1 VTI1B VTN WARS1 WAS WBP2 WDFY4 WDR1 WDR11 WDR81 WDR82 XPNPEP1 XPNPEP3 XPO1 XPO4 XPO7 XPOT XRCC5 XRCC6 YARS1 YKT6 YWHAB YWHAE YWHAG YWHAH YWHAQ YWHAZ ZYX ZZEF1
